Source: Rummagene, which extracts columns of genes from supplementary tables. Genes are given as human symbols even where the study used another organism, and not in the table's order.

Genes (11): ATF6B, B2M, FAT4, MAP1B, MYO1E, ROBO1, SBNO2, SEMA3E, TPBG, TRAPPC11, ZMIZ1
Column: 41525_2022_318_MOESM1_ESM.xls-Supplementary_table13-Gene
Caption: days. Differential expression was done using the Wald test (WT) in the R package Sleuth**1**  Supplementary Dataset

Genes (35): ACOT13, AP2M1, ARHGAP31, ARID1B, ATF6B, B2M, BRD2, BRD3, CHD7, CHST12, FAT4, FSIP2, G3BP1, GABRG2, IRX3, KDM2B, MAP1B, MYO1E, NFIB, NOMO1, NONO, NUDT21, PDZD8, PLAA, ROBO1, SKI, SLC45A4, SPARC, TIMM13, TNRC6B, TRIM44, USP6NL, UTP4, WTIP, ZMIZ1
Column: 41525_2022_Article_318.nxml--Gene
Caption: both cell types and convergent targets of both drugs in all cell types. Table **1**  Top 35 convergent DEGs across all conditionsBRD2CHST12NOMO1NFIBSPARCSKIZMIZ1NUDT21TIMM13MYO1ENONOUSP6NLB2MARID1BFAT4ARHGAP31GABRG2G3BP1BRD3ATF6BTRIM44AP2M1UTP4ROBO1TNRC6BMAP1BKDM2BPDZD8WTIPACOT13FSIP2CHD7IRX3SLC45A4PLAA

Paper: PMC9352876
